Paper: PMC3757297
Source: Rummagene, which extracts columns of genes from supplementary tables. Genes are given as human symbols even where the study used another organism, and not in the table's order.

Column: fgene-04-00166.nxml--A_mRNA_Exp_vs_AUC_Panel_1
Caption: In summary, we selected **2**  Summary of functional validation of candidate genesBTG2ECOPFBXW7GIMAP1GIMAP6GIMAP7MGLLNDUFAF2PBX3PHLDA1SLC39A9STAUZNF765ABCC1MCPT2BTNL2PITPNM3c9orf153GYPCJUNMAN1B1YARS2DMD
Genes (13): VOPP1 GIMAP7 PBX3 BTG2 GIMAP1 FBXW7 MGLL ZNF765 NDUFAF2 SLC39A9 GIMAP6 STAU1 PHLDA1

Column: fgene-04-00166.nxml--Gene
Genes (21): SLC39A9 GIMAP7 MGLL PHLDA1 PITPNM3 JUN PBX3 GYPC FBXW7 ZNF765 STAU1 GIMAP1 DMD ABCC1 MAN1B1 BTNL2 BTG2 GIMAP6 YARS2 NDUFAF2 VOPP1
